Source: Rummagene, which extracts columns of genes from supplementary tables. Genes are given as human symbols even where the study used another organism, and not in the table's order.

Genes (50): ANKK1, ANO5, ANTKMT, ARFGEF1, ARGFX, ARHGEF28, ARPP21, ASIC4, B3GAT2, BAZ2B, C17orf67, CDK5RAP3, CES2, CHRD, CIZ1, CSTF2T, DEDD2, DENND2B, DENND4B, DGKH, ETNK1, EVX1, FHOD3, FLT3LG, FOXF1, FRYL, GALK1, GPR83, HSPG2, HYCC1, ILDR1, IMPA2, KCNRG, KIFC3, MYEF2, MYL3, NLRP12, NSD3, OSBPL7, PGAM2, PKN1, RDH16, RPUSD4, SEC31B, SLC22A4, TP63, VXN, WWC1, ZC3HAV1, ZFAT
Column: mmc6.xlsx-Sheet1-Gene_name
Caption: or a frameshift/stop-start loss-causing indel, and thus likely impacted gene function (Tables S4 and **S5**)  Table S5. A list of genes containing protein coding changing indels fixed in all woolly mammoth genomes. Related to figure 2

Genes (11): COXFA4, MAN1B1, PEBP1, PPP2CB, RPL12, RWDD1, SIGLEC10, SIGLEC14, STK11, TTN, TUBA4B
Column: mmc6.xlsx-Sheet1-Orthologue_gene_name

Genes (16): ASZ1, CD34, CD44, CEP120, DBR1, DISP1, DROSHA, ELAC2, EPM2A, FAM114A1, MAU2, NEIL3, PTGFR, RAB18, WDSUB1, ZBTB20
Column: mmc7.xlsx-Sheet1-Gene_ontology_terms_for_genes_containing_coding_sequence_altering_large_deletions
Caption: models. Disruption of the genes results in most cases in multiple different phenotypic effects (**Table S6**)  Table S6. Gene-ontology terms for the genes for which (part of) an exon is deleted in all woolly mammoth genomes, related to figure 2

Genes (18): ASZ1, CD34, CD44, CEP120, DBR1, DISP1, DROSHA, ELAC2, EPM2A, FAM114A1, GOLM2, MAU2, NEIL3, PTGFR, RAB18, SAMTOR, WDSUB1, ZBTB20
Column: mmc5.xlsx-Sheet1-Gene_name
Caption: a large deletion or a frameshift/stop-start loss-causing indel, and thus likely impacted gene function (**Tables S4**)  Table S4. A list of genes for which (part of) an exon is deleted in all woolly mammoth genomes, related to figure 1 and 3

Paper: PMC9382235
